Paper: PMC3262079
Source: Rummagene, which extracts columns of genes from supplementary tables. Genes are given as human symbols even where the study used another organism, and not in the table's order.

Column: nihms-320248.nxml--Gene; nihms-320248.pdf-0-Gene
Caption: VEGF-A mRNA levels were expressed at a significantly lower level in the GPC1-/- tumors (**Table 2**)  Effects of GPC1 loss on expression of pro-angiogenic genesEFNA1CX3CL1PTK2BGNA13VEGFASOX17ITGB3
Genes (7): VEGFA, CX3CL1, SOX17, ITGB3, PTK2B, EFNA1, GNA13
